Paper: PMC5507256
Gene lists read by software from the paper's tables and supplementary files (Rummagene). Names were converted to human gene symbols, whatever the organism studied; row order is not kept.

Column: pone.0180809.s001.docx-0-S1_Table_Gene_names_and_known_function; pone.0180809.s004.docx-0-S4_Table_Patients_and_controls_according_to_cycle_threshold; pone.0180809.s002.docx-0-S2_Table_Characteristics_of_gene_specific_primers_and_probes
Caption: list of the gene names and their function is provided in the supplementary material (**S1 Table**)  Gene names and known function.(DOCX)  Click here for additional data file
Genes (29): ALX4 APC BMP3 BNC1 BRCA1 CDKN2A HIC1 HLTF MGMT MLH1 NDRG4 NEUROG1 NPTX2 OSMR PHACTR3 RARB RASSF1 SDC2 SEPTIN9 SFRP1 SFRP2 SPART SST TAC1 TFPI2 THBD VIM WIF1 WNT5A
